Source: Rummagene, which extracts columns of genes from supplementary tables. Genes are given as human symbols even where the study used another organism, and not in the table's order.

Genes (31): ABHD17A, CD81, COTL1, CYBA, GNAI2, GZMK, H1-10, HLA-A, HLA-DRB5, HNRNPH1, IFI44L, IFI6, IL32, ISG15, ITGB1, JUND, KLF2, LY6E, MT-ATP6, MT-CO3, PPP2R5C, PTPRC, PTPRCAP, RGS1, S100A4, SH3KBP1, SOCS1, STK4, TMSB4X, TXNIP, YPEL3
Column: CTI2-13-e70006-s001.pdf-1-Gene_symbol

Genes (35): AHNAK, ANXA2, ARPC1B, C12orf75, CCL5, CD3D, CDC42, DUSP4, DYNLRB1, EIF2AK2, FLNA, GNAS, GZMA, HLA-B, HLA-DPA1, LCP1, MBD2, MT-CO1, MT-ND4, MYL12A, PFN1, PNISR, PTP4A2, RNF19A, RPS10, S100A10, SAMHD1, SSBP4, SYNE2, TIGIT, TYMP, U2AF1, UBALD2, YWHAB, ZFP36L2
Column: CTI2-13-e70006-s001.pdf-2-ALOX5AP

Genes (36): AKAP13, ANKRD12, ARL4C, ARPC2, ATP1B3, ATRX, B2M, BST2, CCNL1, CD3G, CD84, CMPK1, DDX3X, DOK2, ETS1, HLA-C, HLA-DPB1, IQGAP1, ITGA4, KLRB1, LGALS1, MAF, MATR3, NAP1L4, PPP1CB, PSME2, REL, RORA, SAT1, SRRM2, SRSF6, TEX264, TNFSF10, TPR, TRADD, TXN
Column: CTI2-13-e70006-s001.pdf-3-UBE2S

Genes (33): BTG1, C18orf32, CLIC1, CYTIP, EEF1G, FAM107B, FHIT, H4C3, HLA-DRB1, ITGB7, KLF6, LIMS1, MIF, MT-ND1, NASP, NME2, RPL17, RPL27A, RPL31, RPL36, RPL36A, RPL39, RPLP0, RPS17, RPS21, RPS26, RPS28, SLC38A2, SMC5, SMCHD1, SUGT1, TMEM238, XRCC5
Column: CTI2-13-e70006-s001.pdf-4-RSBN1

Genes (39): ARID5A, BATF, BCL6, BRD4, BRK1, BTLA, CA5B, CALM3, CDKN1A, CLINT1, DBNL, DUSP2, ENTPD4, ETV7, GMIP, HBS1L, HDAC7, HK1, ID2, KIF21B, LGALS8, MACROH2A1, MED29, NOP56, OS9, PURA, RAPGEF1, RASSF5, RIOK1, RNF125, SEMA4A, SET, TLN1, TP53INP1, TRERF1, TRIB2, WDR48, WIPF2, ZNF236
Column: CTI2-13-e70006-s001.pdf-6-Gene_symbol; CTI2-13-e70006-s001.pdf-13-Gene_symbol

Genes (43): ADSS2, ARHGAP9, ARHGEF2, CD6, CELF1, DDX10, ETV6, GPX1, H2AZ1, HLA-DPB1, HNRNPF, IL6R, IRF2, LDLRAD4, MINDY3, NAP1L4, P2RY8, PRRC2B, PSAP, PSMA5, PTPN11, PTTG1IP, RAB3GAP2, RALA, REST, RGS2, SEC22C, SELENOS, SENP7, SOCS1, SQSTM1, SRSF4, ST8SIA1, STX16, SUCO, SUZ12, THOC7, TOB1, TRAM1, TRIB1, UBR5, XBP1, YWHAQ
Column: CTI2-13-e70006-s001.pdf-7-CCDC104; CTI2-13-e70006-s001.pdf-14-CCDC104

Genes (41): ABHD5, AGFG1, ARHGEF1, ARSG, ATP6V1H, BICD2, CD4, CDV3, CHD8, CNOT9, CPSF1, CTSB, DKC1, FXR1, GATAD2B, GIMAP6, HCLS1, HLA-DRB1, ITGB1, JAK3, LAIR2, MAPKAPK2, MKNK2, NINJ1, PARK7, POLE3, POR, RALBP1, RBBP6, RBM38, RUBCN, SEC11A, SEC11C, SHKBP1, SLC25A1, SYNCRIP, TGOLN2, TRIP11, WDR73, ZBTB7A, ZFP36
Column: CTI2-13-e70006-s001.pdf-8-RPL7A; CTI2-13-e70006-s001.pdf-15-RPL7A

Genes (43): ADGRG1, ADRM1, AEBP2, AHSA1, ANKRD11, CCDC141, CD47, CENATAC, CEP135, DYNLL2, EIF2B4, ENO1, FBL, IDH3G, INPP4B, KLHL5, LCP1, LRPPRC, MIEN1, MRPL34, MYD88, MYO7A, NECAP2, PIGS, PIM2, PSMB8, RBM5, RHOC, RINL, RPL22L1, RPS6KA1, RRM1, SSR1, ST6GAL1, STAT1, TERF2, TNK2, WWP2, ZBTB35, ZBTB38, ZDHHC18, ZEB2, ZNRF1
Column: CTI2-13-e70006-s001.pdf-9-KIAA0319L; CTI2-13-e70006-s001.pdf-16-KIAA0319L

Genes (42): AKT1, ARL4C, BCL3, BDP1, CCND3, CFL2, CUTC, CYTH1, DDX23, FAM222B, FKBP5, GATD3, GK, GOLGA7, IFITM2, KATNBL1, LGALS9, LUZP1, MFSD6, MRFAP1, MSL2, MTDH, NAA50, NDUFV3, PAQR3, PARVG, PPP1CC, RAD23A, RANGAP1, SH3BP1, SRA1, SRSF5, SUSD6, TADA3, TAF13, TAF7, TBC1D9B, UGCG, ULK1, WDR75, WWP1, ZC3H4
Column: CTI2-13-e70006-s001.pdf-10-MTRNR2L8; CTI2-13-e70006-s001.pdf-17-MTRNR2L8

Genes (42): ARCN1, ATF7IP2, BBX, C19orf25, CBX3, CMC2, CNOT1, CPM, CXCR5, DCTN4, DOT1L, ELMO1, FAF2, FHL1, GANAB, GFM1, GLCCI1, KCNK5, LAMTOR3, LGALS3, LRRC28, MAF1, MAFF, NBR1, NDRG1, NPDC1, NUDT5, NUSAP1, ORMDL2, PFN1, PHB2, PIK3C2A, RAB29, RPS9, SGK1, SIT1, STK10, TNFRSF4, TSR3, TTC17, TTC9, ZNHIT1
Column: CTI2-13-e70006-s001.pdf-11-SPPL3; CTI2-13-e70006-s001.pdf-18-SPPL3

Genes (26): ABR, ANXA1, AP1M1, CAPRIN2, COL3A1, DNM1L, EIF3A, FBXO21, GMCL1, GPCPD1, HACD2, HMGXB4, MRTFA, MX1, PLEKHM2, PPP1CB, PRG4, PUF60, RALGAPA1, RICTOR, RRAGC, SMARCA5, STAT3, TYK2, USP14, UTP18
Column: CTI2-13-e70006-s001.pdf-12-DSTN; CTI2-13-e70006-s001.pdf-19-DSTN

Paper: PMC11427813
